Paper: PMC5630365
Gene lists read by software from the paper's tables and supplementary files (Rummagene). Names were converted to human gene symbols, whatever the organism studied; row order is not kept.

Column: oncotarget-08-65699.nxml--Symbol
Caption: Power SYBR® Green PCR Master Mix (Applied Biosystems) and 250nM of each primer (Table **4**)  Primer sequences of genes used for real time quantitative PCRGAPDHDNMT1DNMT3ADNMT3BMBD2MBD4TET1TET2TET3SAT1
Genes (10): DNMT1, DNMT3A, DNMT3B, GAPDH, MBD2, MBD4, SAT1, TET1, TET2, TET3
